Gene lists read by software from the paper's tables and supplementary files (Rummagene). Names were converted to human gene symbols, whatever the organism studied; row order is not kept.

Genes (7): ATG5 ATG12 ULK2 RAB5A LAMP2 RAB27A ATG2B
Column: sj-docx-2-tct-10.1177_15330338211052150.docx-0-mRNA
Caption: sj-docx-2-tct-10.1177_15330338211052150 - Supplemental material for LncRNA OIP5-AS1 Promotes the Autophagy-Related Imatinib Resistance in Chronic Myeloid Leukemia Cells by Regulating miR-30e-5p/ATG12 Axis  Click here for additional data file

Paper: PMC8564130
